Paper: PMC12774419
Source: Rummagene, which extracts columns of genes from supplementary tables. Genes are given as human symbols even where the study used another organism, and not in the table's order.

Column: NIHMS2128377-supplement-4.xlsx-SupplementaryTable5-Ensembl_ID
Genes (131): ADAM10 ADAMTS14 ADAMTSL2 ADGRB2 AFAP1L2 AK9 ALG2 AMT ANKRD33B B4GALT1 BET1 BRAF CALU CBX8 CCDC51 CCDC8 CCN1 CDCA4 CEP63 CLOCK COL6A2 CRTC1 CTR9 CTSV DARS1 DGKD DPH1 DPP4 DYNLT3 ERLEC1 ERV3-1 FAAP100 FERMT1 FEZ1 FOXK1 FPGS FXYD6 FZD2 GATA4 GLTP GMCL1 GNA12 GPR143 GPR153 HSPBP1 IFNGR1 IPO4 KCNIP3 KCTD18 KDELR2 KDM5B KMT5C LCA5 LIN7A LLGL1 LMAN1 LONRF1 LOXL4 LURAP1L MAP2K4 MAP3K13 MAPKBP1 MCFD2 MINDY3 MMGT1 MTF1 NBR1 NCKAP5L NPAT NRBF2 NUBP2 NXT2 OGA PAM PARD3B PCTP PDLIM1 PDLIM3 PITX1 PITX2 PKIA POLL POR PPP3CC PRAG1 PRKCE PRRX1 RAB5B RABGGTB RASGEF1B RBFA RBMX RDH11 RELL1 RGS4 RHOT1 RNF145 RPS6KA4 RTKN SCAPER SCMH1 SEC22B SEC62 SERINC3 SH3TC1 SHROOM2 SLC30A1 SLC35E1 SLC39A6 SLC39A9 SLC44A1 SLC4A1AP SMO SOS2 SPECC1 SPG21 SSBP3 ST6GALNAC1 STARD9 TGOLN2 TMEM181 TMEM254 TMEM9 TMEM9B TRIP6 USP6NL VDAC2 ZDHHC8 ZNF423 ZNF496 ZNF853

Column: NIHMS2128377-supplement-4.xlsx-SupplementaryTable5-Gene_Name
Genes (133): ADAM10 ADAMTS14 ADAMTSL2 ADGRB2 AFAP1L2 AK9 ALG2 AMT ANKRD33B B4GALT1 BET1 BRAF CALU CBX8 CCDC51 CCDC8 CCN1 CDCA4 CEP63 CLOCK COL6A2 CRTC1 CTR9 CTSV DARS1 DGKD DPH1 DPP4 DYNLT3 ERLEC1 ERV3-1 FAAP100 FERMT1 FEZ1 FOXK1 FPGS FXYD6 FZD2 GATA4 GLTP GMCL1 GNA12 GPR143 GPR153 HSPBP1 IFNGR1 IPO4 KCNIP3 KCTD18 KDELR2 KDM5B KMT5C LCA5 LIN7A LLGL1 LMAN1 LONRF1 LOXL4 LURAP1L MAP2K4 MAP3K13 MAPKBP1 MCFD2 MINDY3 MMGT1 MT-ND4L MT-ND5 MTF1 NBR1 NCKAP5L NPAT NRBF2 NUBP2 NXT2 OGA PAM PARD3B PCTP PDLIM1 PDLIM3 PITX1 PITX2 PKIA POLL POR PPP3CC PRAG1 PRKCE PRRX1 RAB5B RABGGTB RASGEF1B RBFA RBMX RDH11 RELL1 RGS4 RHOT1 RNF145 RPS6KA4 RTKN SCAPER SCMH1 SEC22B SEC62 SERINC3 SH3TC1 SHROOM2 SLC30A1 SLC35E1 SLC39A6 SLC39A9 SLC44A1 SLC4A1AP SMO SOS2 SPECC1 SPG21 SSBP3 ST6GALNAC1 STARD9 TGOLN2 TMEM181 TMEM254 TMEM9 TMEM9B TRIP6 USP6NL VDAC2 ZDHHC8 ZNF423 ZNF496 ZNF853

Column: NIHMS2128377-supplement-5.xlsx-Supplementary_Table_6-Gene_or_Module_Name; NIHMS2128377-supplement-5.xlsx-Supplementary_Table_6-Ensembl_ID
Genes (39): APOL1 ARF6 ARSG ATP1A4 C9orf78 CCR5 CD101 CEP63 CISD2 CLIP2 DEF6 ECSIT FAAH2 FRAT2 GJB5 HID1 HLA-DQA2 IL12RB1 IL15 IL20RA IRS2 LAYN MARF1 NOA1 PAGR1 PHETA1 PIP4K2A PLPP1 PNPLA2 PRKAR2B PUS3 RGS4 RTL10 SLC25A45 TERF2IP UCK1 USP12 XRCC1 ZNF626

Column: NIHMS2128377-supplement-6.xlsx-Supplementary_Table_7-Unnamed_0
Genes (490): AASS ABTB3 ACADSB ACE2 ACP6 ADAMTS12 ADAMTS15 ADAMTS19 ADAMTS7 ADGRA3 ADH5 ADSL AEN AFAP1L1 AFG2A AGL AKAP1 ALDH7A1 ALG10B AMN1 AMOT AMT ANAPC1 ANKRD44 ANKRD50 ANKRD9 AP1S3 APBA3 APEX1 APP ARFGEF3 ARHGAP10 ARHGAP11A ARHGAP19 ARHGAP23 ARHGAP28 ARL15 ARPIN ASB2 ASF1B ASPH ASS1 ATAD2 ATG101 ATG3 ATP1B3 ATP2B1 ATP6V0A4 ATP6V0B ATP6V1F AURKA AXIN2 B9D2 BARD1 BBC3 BBS7 BCL9 BHLHE41 BLTP3A CA1 CADM1 CADM3 CAMSAP3 CARHSP1 CBX4 CBX7 CC2D2A CCNA2 CCNB1 CCNB2 CCNF CDC25A CDC26 CDC45 CDCA5 CDCA7 CDCA8 CDH1 CDH3 CDK1 CDK16 CDK2AP2 CDKN1A CEACAM19 CENPA CENPF CENPK CENPN CENPO CEP152 CEP78 CHD1L CHD9NB CHEK1 CHST11 CKAP2L CKMT1A CLDN7 CLN6 CLPTM1L CLSPN CLYBL CNST CNTNAP2 COL14A1 COL21A1 COL6A3 CRH CRIP2 CSRNP1 CSRP2 CSTF2 CTNNB1 CXCL14 CXXC5 CYB5D1 DAPK1 DARS2 DBF4 DCLRE1B DDIT3 DDRGK1 DEFA1 DENND2D DEPDC1 DERL2 DHPS DHTKD1 DIPK2A DLGAP5 DNAJB2 DNMT3B DOCK9 DPH1 DPY19L1 DPYD DTL DTX2 DUSP3 DYNLL1 DYNLL2 DZIP1 EBAG9 EEF2K EFEMP1 EIF1AD ELF3 ELOVL2 ELP1 EMC4 ENAH ENPEP ENTPD7 EPHA3 ERC1 ERLN ESF1 ETV7 EXTL2 EYA2 EZH2 FAM114A2 FAM117B FAM120AOS FAM124B FAM169A FAM234A FAM32A FANCI FBXO27 FIBIN FOXI3 FOXM1 FOXRED2 FRAS1 FREM1 FREM2 FRMD4B G3BP1 GABARAPL2 GALNT11 GAREM1 GDF11 GEMIN7 GFOD2 GINS1 GINS3 GLT8D2 GMNN GNA12 GNB1L GNPTAB GOLIM4 GPAM GPHRB GRAMD2A GSR HAPLN1 HBD HDGF HELLS HMMR HOMER1 HPDL HS6ST2 HSPB1 ICA1L IER5 IFRD1 ILDR1 ILDR2 INPP5A INPP5D INTS2 IPO8 IQGAP3 ITGBL1 ITPKC JADE1 JARID2 KANK4 KANSL2 KAT8 KIDINS220 KIF11 KIF13B KIF23 KIF24 KIF26B KIF2C KIF4A KIFC1 KLHL42 KNL1 LAD1 LAMA2 LAMC1 LAMTOR3 LAPTM4A LARS2 LGR5 LIN28B LIPG LRATD1 LRP4 LRP6 LSM11 LSM8 LTAP1 LUZP1 LZIC MAD2L1 MAGI3 MAP3K20 MAPKAP1 MAPKAPK3 MARK1 MCM10 MCM2 MCM6 METAP1 METRNL MIDN MIS18A MMS22L MPP2 MPP7 MRE11 MRGBP MRPL54 MSH3 MSI2 MTBP MTHFD1 MTHFS MTO1 MTSS1 MXD1 MYH10 MYLK4 MYO5B MYO5C NADK NCAPH NDC1 NDRG2 NDUFB4 NEK8 NFKBIL1 NGRN NOTCH2NLC NPL NR2F2 NREP NRP2 NUFIP1 NUTF2 OAZ1 ORAI1 ORC1 OSER1 OVCA2 P2RY2 PABPC4L PACSIN3 PARG PARP1 PCDH10 PCDH18 PCIF1 PCOLCE PDE6D PDGFC PDZRN3 PELP1 PEX39 PGAP1 PHLDA3 PHTF1 PI4K2B PIM3 PLAU PLGRKT PLK1 PNPT1 POLA1 POLA2 POLQ POLR2C POMT2 POU2F3 PPM1H PPP1R14C PRC1 PRICKLE1 PRMT2 PROK2 PRTG PRUNE1 PRX PSIP1 PSMD8 PTPN9 PTTG1 R3HDM1 RAB30 RAB5IF RACGAP1 RADX RASSF6 RBM22 RBX1 RETREG2 RIPK2 RNF114 RNF144A RNF168 RNF224 RNF43 RNF7 ROBO1 RRM2 RSPO3 SAAL1 SCAI SCFD2 SCRN3 SDHB SEH1L SEL1L3 SERTAD1 SFXN2 SH2B2 SHROOM2 SHROOM4 SKA3 SKP2 SLC16A12 SLC17A5 SLC19A1 SLC24A3 SLC25A13 SLC25A51 SLC26A2 SLC29A1 SLC29A2 SLC34A2 SLC35B4 SLC35D1 SLC38A4 SLC7A6 SLC9A7 SLCO4A1 SLIT3 SMAD6 SMAGP SMARCAD1 SMIM29 SMIM5 SMIM7 SMO SMUG1 SPDL1 SPON1 SPRED2 SREBF2 SRGAP1 SSBP3 SSBP4 SSPN STARD10 STARD3 STRADA STRBP STX11 STYXL1 SUCLG2 SUGT1 SUV39H2 SYDE2 TBCC TBL1X TBX4 TCAF1 TENM3 TET1 TFCP2L1 TFPT TGFBRAP1 THAP11 THAP7 THOC7 TINCR TK1 TLL1 TMEM11 TMEM141 TMEM150C TMEM183A TMEM203 TMEM245 TMEM268 TMEM50A TMT1A TNFRSF10C TNFRSF19 TNIP2 TOMM34 TOP2A TP53INP2 TP63 TPPP3 TPRA1 TPST2 TPX2 TRAF5 TRIM59 TRIP13 TSSC4 TTK TUBGCP3 TUBGCP5 TXNDC16 UAP1 UBE2D2 UBE2D3 UBE2T UBE4B UFD1 UHRF1 UNC50 UPP1 URB2 VPS26C VRK3 VSNL1 VSTM5 WASF1 WDR3 WDR76 XPNPEP1 ZFAND2B ZFTA ZNF394 ZNF473 ZNF618 ZNF682 ZNF90 ZNRF3 ZWINT

Column: NIHMS2128377-supplement-6.xlsx-Supplementary_Table_7-Unnamed_1
Genes (486): AASS ABTB3 ACADSB ACE2 ACP6 ADAMTS12 ADAMTS15 ADAMTS19 ADAMTS7 ADGRA3 ADH5 ADSL AEN AFAP1L1 AFG2A AGL AKAP1 ALDH7A1 ALG10B AMN1 AMOT AMT ANAPC1 ANKRD44 ANKRD50 ANKRD9 AP1S3 APBA3 APEX1 APP ARFGEF3 ARHGAP10 ARHGAP11A ARHGAP19 ARHGAP23 ARHGAP28 ARPIN ASB2 ASF1B ASPH ASS1 ATAD2 ATG101 ATG3 ATP1B3 ATP2B1 ATP6V0A4 ATP6V0B ATP6V1F AURKA AXIN2 B9D2 BARD1 BBC3 BBS7 BCL9 BHLHE41 BLTP3A CA1 CADM1 CADM3 CAMSAP3 CARHSP1 CBX4 CBX7 CC2D2A CCNA2 CCNB1 CCNB2 CCNF CDC25A CDC26 CDC45 CDCA5 CDCA7 CDCA8 CDH1 CDH3 CDK1 CDK16 CDK2AP2 CDKN1A CEACAM19 CENPA CENPF CENPK CENPN CENPO CEP152 CEP78 CHD1L CHEK1 CHST11 CKAP2L CKMT1A CLDN7 CLN6 CLPTM1L CLSPN CLYBL CNST CNTNAP2 COL14A1 COL21A1 COL6A3 CRH CRIP2 CSRNP1 CSRP2 CSTF2 CTNNB1 CXCL14 CXXC5 CYB5D1 DAPK1 DARS2 DBF4 DCLRE1B DDIT3 DDRGK1 DEFA1 DENND2D DEPDC1 DERL2 DHPS DHTKD1 DIPK2A DLGAP5 DNAJB2 DNMT3B DOCK9 DPH1 DPY19L1 DPYD DTL DTX2 DUSP3 DYNLL1 DYNLL2 DZIP1 EBAG9 EEF2K EFEMP1 EIF1AD ELF3 ELOVL2 ELP1 EMC4 ENAH ENPEP ENTPD7 EPHA3 ERC1 ERLN ESF1 ETV7 EXTL2 EYA2 EZH2 FAM114A2 FAM117B FAM120AOS FAM124B FAM169A FAM234A FAM32A FANCI FBXO27 FIBIN FOXI3 FOXM1 FOXRED2 FRAS1 FREM1 FREM2 FRMD4B G3BP1 GABARAPL2 GALNT11 GAREM1 GDF11 GEMIN7 GFOD2 GINS1 GINS3 GLT8D2 GMNN GNA12 GNB1L GNPTAB GOLIM4 GPAM GPHRB GRAMD2A GSR HAPLN1 HBD HDGF HELLS HMMR HOMER1 HPDL HS6ST2 HSPB1 ICA1L IER5 IFRD1 ILDR1 ILDR2 INPP5A INPP5D INTS2 IPO8 IQGAP3 ITGBL1 ITPKC JADE1 JARID2 KANK4 KANSL2 KAT8 KIDINS220 KIF11 KIF13B KIF23 KIF24 KIF26B KIF2C KIF4A KIFC1 KLHL42 KNL1 LAD1 LAMA2 LAMC1 LAMTOR3 LAPTM4A LARS2 LGR5 LIN28B LIPG LRATD1 LRP4 LRP6 LTAP1 LUZP1 LZIC MAD2L1 MAGI3 MAP3K20 MAPKAP1 MAPKAPK3 MARK1 MCM10 MCM2 MCM6 METAP1 METRNL MIDN MIS18A MMS22L MPP2 MPP7 MRE11 MRGBP MRPL54 MSH3 MSI2 MTBP MTHFD1 MTHFS MTO1 MTSS1 MXD1 MYH10 MYLK4 MYO5B MYO5C NADK NCAPH NDC1 NDRG2 NDUFB4 NEK8 NFKBIL1 NGRN NOTCH2NLC NPL NR2F2 NREP NRP2 NUFIP1 NUTF2 OAZ1 ORAI1 ORC1 OSER1 OVCA2 P2RY2 PABPC4L PACSIN3 PARG PARP1 PCDH10 PCDH18 PCIF1 PCOLCE PDE6D PDGFC PDZRN3 PELP1 PEX39 PGAP1 PHLDA3 PHTF1 PI4K2B PIM3 PLAU PLGRKT PLK1 PNPT1 POLA1 POLA2 POLQ POLR2C POMT2 POU2F3 PPM1H PPP1R14C PRC1 PRICKLE1 PRMT2 PROK2 PRTG PRUNE1 PRX PSIP1 PSMD8 PTPN9 PTTG1 R3HDM1 RAB30 RAB5IF RACGAP1 RADX RASSF6 RBM22 RBX1 RETREG2 RIPK2 RNF114 RNF144A RNF168 RNF224 RNF43 RNF7 ROBO1 RRM2 RSPO3 SAAL1 SCAI SCFD2 SCRN3 SDHB SEH1L SEL1L3 SERTAD1 SFXN2 SH2B2 SHROOM2 SHROOM4 SKA3 SKP2 SLC16A12 SLC17A5 SLC19A1 SLC24A3 SLC25A13 SLC25A51 SLC26A2 SLC29A1 SLC29A2 SLC34A2 SLC35B4 SLC35D1 SLC38A4 SLC7A6 SLC9A7 SLCO4A1 SLIT3 SMAD6 SMAGP SMARCAD1 SMIM29 SMIM5 SMIM7 SMO SMUG1 SPDL1 SPON1 SPRED2 SREBF2 SRGAP1 SSBP3 SSBP4 SSPN STARD10 STARD3 STRADA STRBP STX11 STYXL1 SUCLG2 SUGT1 SUV39H2 SYDE2 TBCC TBL1X TBX4 TCAF1 TENM3 TET1 TFCP2L1 TFPT TGFBRAP1 THAP11 THAP7 THOC7 TINCR TK1 TLL1 TMEM11 TMEM141 TMEM150C TMEM183A TMEM203 TMEM245 TMEM268 TMEM50A TMT1A TNFRSF10C TNFRSF19 TNIP2 TOMM34 TOP2A TP53INP2 TP63 TPPP3 TPRA1 TPST2 TPX2 TRAF5 TRIM59 TRIP13 TSSC4 TTK TUBGCP3 TUBGCP5 TXNDC16 UAP1 UBE2D2 UBE2D3 UBE2T UBE4B UFD1 UHRF1 UNC50 UPP1 URB2 VPS26C VRK3 VSNL1 VSTM5 WASF1 WDR3 WDR76 XPNPEP1 ZFAND2B ZFTA ZNF394 ZNF473 ZNF618 ZNF682 ZNF90 ZNRF3 ZWINT

Column: NIHMS2128377-supplement-7.xlsx-Supplementary_Table_8-Unnamed_0
Genes (1409): AARS2 AASS AATF ABCA2 ABCC1 ABCC5 ABHD11 ABHD12 ABHD2 ABL1 ACE2 ACKR1 ACP1 ACP6 ACTR10 ACTR1A ACVR1B ADAM12 ADAMTS1 ADAMTS12 ADAMTS14 ADAMTS15 ADAMTS19 ADAMTS7 ADAMTS8 ADCY7 ADCY9 ADGRA2 ADGRB2 ADGRL1 ADH5 ADI1 ADORA2B ADSL AEN AFAP1L1 AFG2A AGAP1 AGL AGPAT3 AGPAT4 AHCY AK9 AKAP1 AKAP5 ALDH6A1 ALG10B ALG5 ALKBH8 ALPK2 ALPP AMER1 AMIGO2 AMN1 AMOT AMZ2 ANAPC1 ANGEL1 ANGPTL2 ANKHD1 ANKRD33B ANKRD44 ANKRD50 ANKRD9 ANLN ANO6 ANO8 ANTXR2 ANXA1 AP1S3 APEX1 APOL6 APP APPL2 ARCN1 ARFGEF3 ARHGAP10 ARHGAP11A ARHGAP19 ARHGAP21 ARHGAP23 ARHGAP28 ARHGAP31 ARHGAP32 ARHGAP35 ARHGEF10 ARHGEF2 ARHGEF37 ARL13B ARL15 ARL4D ARMCX5 ARPC5L ARPIN ASAH2B ASB13 ASB2 ASF1B ASPH ASS1 ASXL1 ASXL3 ATAD2 ATF3 ATF4 ATG3 ATM ATP13A3 ATP1B3 ATP2A2 ATP2B1 ATP6V0B ATP6V1D ATP6V1E1 ATP6V1F ATP6V1G1 ATP7B ATP8B2 ATRAID ATRN ATXN1 AUP1 AURKB AXIN2 B3GLCT BACE1 BACH1 BARD1 BARX2 BCCIP BCL2L11 BCL6 BCL9 BECN1 BEX4 BIRC5 BLMH BLOC1S4 BLTP3A BNC2 BOC BOD1 BRCA2 BRD7 BTBD16 BTN3A1 BTN3A3 BUB1 BUD13 BZW2 C10orf90 C11orf52 C14orf132 C1R C1orf115 C1orf35 C22orf23 C22orf39 C3orf52 CA1 CABLES1 CACHD1 CADM1 CAMSAP3 CARHSP1 CASC3 CBL CC2D2A CCDC12 CCDC28A CCDC33 CCDC59 CCDC69 CCHCR1 CCNB1 CCNB2 CCNF CCNG2 CCNH CCNYL1 CCT6A CD200 CD2BP2 CD59 CD63 CDC25A CDC26 CDC37L1 CDC42BPA CDC42EP3 CDC42SE1 CDC42SE2 CDCA4 CDCA5 CDH1 CDH11 CDH13 CDH3 CDH8 CDK1 CDK16 CDK18 CDK19 CDKL3 CDKN1A CDS1 CEBPB CEBPZ CENPF CENPN CENPO CENPW CEP135 CEP152 CEP164 CEP170 CFAP298 CFDP1 CFI CGGBP1 CHCHD4 CHD1L CHD6 CHD9NB CHDH CHEK1 CHMP5 CHRNB1 CHST11 CHTOP CIMAP3 CIRSR CKAP2L CLDN7 CLDN9 CLEC11A CLEC5A CLMN CLMP CLN6 CMIP CMTM7 CNGA1 CNOT7 CNPPD1 CNPY2 CNST CNTNAP2 COA5 COL14A1 COL15A1 COL1A1 COL1A2 COL21A1 COL28A1 COL3A1 COL5A1 COL5A2 COL5A3 COL6A1 COL6A2 COL6A3 COPS3 COPS4 COPS5 COPS6 COPZ1 COX17 COX4I1 CPAP CPNE8 CPQ CRELD1 CRH CRIP2 CRMP1 CRTAP CRYBG3 CSF1 CSH1 CSH2 CSNK2A2 CSPG4 CSRP2 CSTF2 CTNNB1 CUL3 CUL7 CUTC CUX1 CXCL2 CXXC5 CYB5R5 CYFIP1 CYP2S1 CYP2U1 CYSTM1 CYTH4 CZIB DAPK1 DCBLD1 DCBLD2 DCHS1 DCLRE1B DCTN6 DDIT3 DDRGK1 DDT DDX23 DDX28 DDX43 DDX59 DEF8 DEFB1 DENND2A DENND2D DEPTOR DERL2 DGKD DGKH DGKQ DHPS DHTKD1 DHX32 DHX37 DHX9 DIABLO DIPK2A DISC1 DLG4 DLGAP5 DMD DNAAF9 DNAJC1 DNAJC8 DNTTIP2 DOCK9 DOLPP1 DPH1 DPY19L1 DTL DUSP12 DUSP3 DUT DYNLL1 DYNLL2 DYNLRB1 DZIP1 E2F1 E2F3 E2F5 E2F6 EAPP EBAG9 EBI3 EBNA1BP2 ECI2 ECT2 EEF1AKMT3 EEF2K EFEMP1 EFHD1 EFS EHBP1 EIF1AD EIF2AK2 EIF2B1 EIF2B4 EIF2B5 EIF2S2 EIF4A3 EIF5 ELF3 ELOVL2 ELP2 EMC4 EMC7 EMC8 EMG1 EMILIN1 EMP2 ENAH ENPEP ENPP1 ENSA ENTPD6 ENTPD7 EOLA1 EPHA3 EPHA4 ERC1 ERH ERVK3-1 ESF1 ESPL1 ETFDH ETV7 EVC EVL EXOSC1 EXOSC2 EXOSC8 EXPH5 EXT1 EXTL2 EXTL3 EYA2 EZH2 FADS1 FADS2 FAM107B FAM110B FAM117B FAM120AOS FAM124B FAM169A FAM20B FAM217B FAM234A FAM32A FAM50A FANCC FANCI FAR1 FBH1 FBXL18 FBXL7 FBXO27 FBXO36 FCAR FCHSD2 FDX1 FERMT1 FGD1 FGF23 FGFR2 FGFRL1 FH FHL1 FIBIN FILIP1 FILIP1L FIRRM FIZ1 FKBP14 FKBP2 FKBP7 FKBP9 FKTN FLRT2 FMO4 FN3KRP FNIP2 FNTA FOXI3 FOXK1 FOXM1 FOXN3 FOXRED2 FRAS1 FRAT1 FREM1 FREM2 FRMD4B FUBP1 FUT4 FXR2 FYCO1 G0S2 G3BP1 GABARAP GABARAPL2 GALNT11 GAREM1 GARNL3 GATM GDAP2 GDF11 GDF6 GEMIN4 GFUS GGPS1 GH2 GINS1 GJA1 GJC1 GLB1 GLDN GLOD4 GLRX GLRX5 GMEB1 GNA12 GNPAT GNPTAB GOLGA2 GOLGA7 GOLIM4 GOLM2 GPAM GPBP1 GPR143 GPR85 GRIN2D GSR GSS GSTA4 GTF2B GTF2H3 GTF2IRD2B GTSE1 GUCY1A2 H2AC25 H6PD HAPLN1 HAS3 HAX1 HBD HBEGF HDAC2 HDAC3 HDAC6 HEG1 HELLS HELZ HERC4 HIKESHI HIP1 HIPK2 HMCES HNRNPDL HNRNPH3 HOMER1 HOOK1 HOPX HS3ST3B1 HSPB1 HSPB8 HTATIP2 HTATSF1 HTRA1 HUNK HYLS1 ICA1L IER5 IFNAR2-IL10RB IFNGR1 IFRD1 IFT56 IFT80 IGF1R IGF2BP1 IGF2BP2 IK IL17RA IL6 IL6ST ILDR1 ILDR2 ILF2 ILKAP INO80B INO80C INPP4A INPP5A INTS10 INTS12 INTS2 INTU IPO4 ISCA2 ISCU ISL1 ITGA11 ITGA6 ITGA9 ITGB5 ITGBL1 ITPKB ITPKC ITPR2 JADE1 JAG1 JAG2 JARID2 JHY JUND KALRN KANK1 KANK4 KANSL2 KAT5 KAT8 KAZN KCNAB1 KCNC3 KCNE5 KCTD12 KCTD2 KCTD20 KDM5D KIAA1217 KIDINS220 KIF11 KIF13B KIF15 KIF18B KIF20B KIF23 KIF24 KIF26B KIF2C KIF4A KIFC1 KIRREL1 KISS1 KLHL15 KMT2A KNL1 KREMEN1 KRT23 KRT34 KRTAP26-1 KSR1 KTI12 KYNU LAD1 LAMA2 LAMC1 LAMTOR3 LAPTM4A LAPTM4B LARP1B LARS2 LATS2 LDLRAD3 LENG1 LIF LIN28B LIPG LLGL1 LOC102724594 LOX LOXL1 LOXL2 LOXL3 LPP LRATD1 LRIF1 LRIG1 LRP1 LRP11 LRP4 LRP6 LRRC3 LSM3 LTAP1 LTBP4 LUZP1 LY96 LZIC LZTS1 M6PR MAD2L1 MAFF MAGI1 MAGI3 MAGOH MAIP1 MAN1A1 MANBA MAP1A MAP2K1 MAP3K1 MAP3K20 MAP4 MAP4K4 MAPK8IP1 MAPKAP1 MAPKAPK3 MAPKAPK5 MAPT MAVS MBD2 MBNL1 MCM2 MCM3 MCM6 MCTP2 MEA1 MEAF6 MED19 MED20 MED6 MEGF8 MEIS2 MEIS3 METAP1 METRNL METTL5 MFSD2A MICB MIER2 MINDY4 MKI67 MLLT3 MLXIP MMADHC MMP14 MMP19 MMP2 MMS22L MOB1B MOB4 MPDZ MPI MPP2 MPP7 MPZL1 MR1 MRC2 MRFAP1L1 MRGBP MRPL1 MRPL20 MRPL22 MRPL42 MRPL45 MRPL46 MRPL47 MRPL54 MRPL58 MRPL9 MRPS18C MRPS7 MRTFA MSC MSI2 MTA3 MTAP MTCL1 MTCL2 MTDH MTFR1 MTHFD1 MTHFD2 MTHFS MTIF3 MTO1 MXRA5 MYH10 MYL12B MYLK4 MYO10 MYO1D MYO5B NAB2 NACA NACC1 NAV2 NAXE NBPF20 NCALD NCAPH NCKAP5L NCOA1 NDC1 NDE1 NDRG2 NDST1 NDUFA6 NDUFAB1 NDUFAF6 NDUFB10 NDUFB4 NDUFC2 NDUFS3 NDUFV2 NEB NECTIN1 NEIL2 NEK2 NEK8 NELFE NES NEU3 NEURL1B NFATC2 NFE2L1 NFIC NFIX NFX1 NGDN NGRN NID1 NKAP NLE1 NLGN2 NLRP1 NNT NOA1 NOL7 NOTCH2NLC NPL NPM3 NR2F2 NRDC NREP NRP2 NSD2 NSFL1C NUAK1 NUBP1 NUBPL NUDC NUP210 NUTF2 NXT1 OAF OARD1 ODAD4 OLFML3 ORC1 ORC3 ORMDL2 ORMDL3 OSER1 OSGEPL1 OSM OVCA2 P2RY2 P3H4 PA2G4 PAAF1 PACS1 PACSIN3 PAIP1 PAM PAPPA PAPPA2 PAQR7 PARD3B PARP8 PARVA PC PCBP2 PCDH1 PCDH10 PCDH18 PCID2 PCM1 PCOLCE PDCD2 PDE10A PDE6D PDGFC PDHA1 PDIA4 PDPN PEF1 PELI1 PEX3 PFDN2 PGAP1 PGAP2 PGC PGD PHACTR4 PHF23 PHF5A PHF6 PHLDA3 PHTF1 PI4K2B PIGH PIGO PIM3 PINK1 PITHD1 PKD1 PKD2 PLA2G15 PLAU PLBD2 PLCD3 PLCL2 PLD1 PLEKHG4B PLEKHG6 PLGRKT PLK1 PLSCR4 PLXNA1 PLXNA4 PLXND1 PMS2 PNPO PNPT1 PODXL POFUT2 POGLUT2 POGLUT3 POLQ POLR2C POMT2 POP7 POR POU2F3 PPARA PPARGC1B PPCS PPFIBP1 PPFIBP2 PPM1F PPM1K PPM1L PPP1R14C PPP1R3D PPP1R8 PPP2R2D PPP4R3A PRC1 PREB PRICKLE1 PRICKLE2 PRKCA PRKCH PRKCI PROS1 PRPF18 PRPF3 PRPS1 PRR11 PRR5 PRR5L PRRX1 PRTG PRUNE1 PRX PSG11 PSG3 PSG5 PSG6 PSG9 PSMA1 PSMA2 PSMA3 PSMA6 PSMB1 PSMB3 PSMB6 PSMB7 PSMC5 PSMC6 PSMD13 PSMD4 PSMD7 PSMD8 PTEN PTGFR PTPMT1 PTPN9 PTPRK PTTG1 PUS3 PUS7 PXDC1 PXDN R3HDM1 RAB11FIP3 RAB25 RAB30 RAB38 RAB5B RAB5IF RABIF RACGAP1 RAD51 RAD51AP1 RALGPS2 RARRES1 RASGRP1 RASL11A RASSF3 RBBP8NL RBFOX2 RBM22 RBM23 RBM43 RBM8A RBX1 RCC2 RECQL5 REEP3 REEP5 RERE RFTN1 RFX5 RFX7 RGL1 RGMA RGS5 RHBDD2 RHEB RHOBTB2 RHOT1 RILPL1 RIPK2 RMND5B RMP24 RMP64 RNF114 RNF144A RNF168 RNF216 RNF224 RNF43 RNF7 ROBO1 ROR1 ROR2 RP2 RP9 RPP38 RPS13 RRAGD RRM2 RRP1B RSL24D1 RSPO3 RTL6 RUNX1 RUNX1T1 RUVBL1 RWDD1 RXRB S100P SAAL1 SAMD10 SAMM50 SAP18 SARM1 SART1 SBDS SCARA3 SCFD1 SCFD2 SCUBE1 SDHB SDK1 SEH1L SEL1L3 SELENON SELENOS SELENOT SEM1 SEMA3B SEMA4F SEMA6D SENP3 SEPTIN8 SEPTIN9 SF3B2 SF3B6 SGCE SH2B2 SH2D7 SH3RF3 SHROOM2 SHROOM3 SHROOM4 SIGMAR1 SIRAL2 SKA3 SKP1 SKP2 SLAIN1 SLC10A7 SLC12A2 SLC16A12 SLC16A2 SLC17A5 SLC19A1 SLC24A3 SLC25A51 SLC25A53 SLC26A2 SLC27A1 SLC29A1 SLC29A2 SLC2A13 SLC2A9 SLC34A2 SLC35A3 SLC35B1 SLC35B4 SLC35D1 SLC35E1 SLC36A1 SLC38A4 SLC41A1 SLC44A2 SLC46A1 SLC4A1AP SLC4A3 SLC4A7 SLC7A6 SLC7A8 SLC9A7 SLC9B2 SLFN5 SLIT2 SLIT3 SMAD3 SMAD5 SMAD6 SMARCAD1 SMARCD2 SMDT1 SMIM12 SMIM5 SMIM7 SMO SMOC1 SMU1 SMUG1 SMURF2 SNRNP200 SNRPA1 SNTB2 SNX18 SNX30 SOCS2 SOX12 SOX4 SOX6 SPCS1 SPON1 SPRED2 SPTLC2 SREBF2 SRGAP1 SRP14 SRP19 SRP68 SRSF9 SSBP3 SSH1 SSPN SSRP1 SSU72 ST6GAL1 STARD10 STARD9 STAT5A STAT5B STEAP3 STIL STK17A STK31 STRADA STRAP STRBP STX11 STX3 STX5 STYXL1 SUCLG1 SUCLG2 SUDS3 SUGT1 SUMO3 SUOX SUPT4H1 SURF1 SURF2 SUV39H2 SVBP SYF2 SYNGAP1 TACO1 TACR1 TADA1 TBC1D16 TBC1D24 TBCA TBCC TBL1X TBX3 TBX4 TCAF1 TCF19 TCF4 TCF7L1 TCP1 TEAD1 TEAD4 TECPR1 TENM3 TENT5A TET1 TFCP2L1 TFEB TFPI TFPI2 TFPT TFRC TGFB3 TGFBRAP1 TGIF2 THAP11 THAP7 THBS2 THOC7 THY1 TIMM21 TINCR TIPE1 TK1 TLE4 TM2D3 TMBIM6 TMED4 TMED8 TMEM11 TMEM141 TMEM161A TMEM179B TMEM18 TMEM200B TMEM201 TMEM203 TMEM225B TMEM229B TMEM242 TMEM245 TMEM50A TMEM59 TMEM71 TMEM9B TMPO TMPPE TMT1A TMTC4 TMX1 TMX2 TNFRSF12A TNFRSF19 TNFSF8 TNRC18 TNS1 TOMM34 TOX TP53I11 TP53INP2 TP63 TPPP3 TPX2 TRAF5 TRAIP TRAP1 TRAPPC3 TRAPPC8 TRIM13 TRIM32 TRIM59 TRIP13 TRIR TRMO TRNAU1AP TRPC1 TSG101 TSHZ1 TSPAN18 TSPAN31 TSSC4 TTC28 TTC3 TTK TTYH2 TTYH3 TUB TUBGCP3 TUBGCP5 TUSC1 TUSC3 TVP23C-CDRT4 TWIST1 TWNK TXNDC12 TXNDC16 TXNL1 UAP1 UBASH3B UBC UBE2A UBE2B UBE2D2 UBE2D3 UBE2E3 UBE2M UBE2Q1 UBE2V2 UBE4B UBQLN4 UBR7 UBXN1 UCHL3 UFC1 UFD1 UHRF1 ULK2 UNC50 UNG UNK UPP1 UQCRFS1 URB1 URB2 USP15 USP16 USP28 USP42 USP51 UTP11 UTP18 UTRN UTS2B VAMP2 VANGL2 VAPA VARS1 VCL VDAC2 VIRMA VPS37A VPS45 VSTM4 VTI1B VTN VWA5A WASF1 WBP4 WDCP WDR3 WDR45 WDR54 WDR76 WDR83OS WDR86 WDTC1 WNK1 WNT3 WNT7A WWC2 XCR1 XPA XYLT1 YAP1 YEATS2 YJU2 YTHDC2 YY1AP1 ZBTB40 ZC2HC1C ZC3H12C ZC3H7B ZC3HAV1L ZCCHC14 ZDHHC7 ZDHHC8 ZEB2 ZFAND2B ZFHX3 ZFTA ZHX3 ZMIZ2 ZMYM3 ZNF10 ZNF14 ZNF226 ZNF256 ZNF273 ZNF275 ZNF316 ZNF383 ZNF394 ZNF419 ZNF423 ZNF43 ZNF461 ZNF469 ZNF473 ZNF496 ZNF557 ZNF609 ZNF618 ZNF629 ZNF638 ZNF641 ZNF704 ZNF706 ZNF726 ZNF90 ZNRF3 ZSCAN18 ZSCAN2 ZSCAN4 ZWINT

Column: NIHMS2128377-supplement-7.xlsx-Supplementary_Table_8-Unnamed_1
Genes (1405): AARS2 AASS AATF ABCA2 ABCC1 ABCC5 ABHD11 ABHD12 ABHD2 ABL1 ACE2 ACKR1 ACP1 ACP6 ACTR10 ACTR1A ACVR1B ADAM12 ADAMTS1 ADAMTS12 ADAMTS14 ADAMTS15 ADAMTS19 ADAMTS7 ADAMTS8 ADCY7 ADCY9 ADGRA2 ADGRB2 ADGRL1 ADH5 ADI1 ADORA2B ADSL AEN AFAP1L1 AFG2A AGAP1 AGL AGPAT3 AGPAT4 AHCY AK9 AKAP1 AKAP5 ALDH6A1 ALG10B ALG5 ALKBH8 ALPK2 ALPP AMER1 AMIGO2 AMN1 AMOT AMZ2 ANAPC1 ANGEL1 ANGPTL2 ANKHD1 ANKRD33B ANKRD44 ANKRD50 ANKRD9 ANLN ANO6 ANO8 ANTXR2 ANXA1 AP1S3 APEX1 APOL6 APP APPL2 ARCN1 ARFGEF3 ARHGAP10 ARHGAP11A ARHGAP19 ARHGAP21 ARHGAP23 ARHGAP28 ARHGAP31 ARHGAP32 ARHGAP35 ARHGEF10 ARHGEF2 ARHGEF37 ARL13B ARL4D ARMCX5 ARPC5L ARPIN ASAH2B ASB13 ASB2 ASF1B ASPH ASS1 ASXL1 ASXL3 ATAD2 ATF3 ATF4 ATG3 ATM ATP13A3 ATP1B3 ATP2A2 ATP2B1 ATP6V0B ATP6V1D ATP6V1E1 ATP6V1F ATP6V1G1 ATP7B ATP8B2 ATRAID ATRN ATXN1 AUP1 AURKB AXIN2 B3GLCT BACE1 BACH1 BARD1 BARX2 BCCIP BCL2L11 BCL6 BCL9 BECN1 BEX4 BIRC5 BLMH BLOC1S4 BLTP3A BNC2 BOC BOD1 BRCA2 BRD7 BTBD16 BTN3A1 BTN3A3 BUB1 BUD13 BZW2 C10orf90 C11orf52 C14orf132 C1R C1orf115 C1orf35 C22orf23 C22orf39 C3orf52 CA1 CABLES1 CACHD1 CADM1 CAMSAP3 CARHSP1 CASC3 CBL CC2D2A CCDC12 CCDC28A CCDC33 CCDC59 CCDC69 CCHCR1 CCNB1 CCNB2 CCNF CCNG2 CCNH CCNYL1 CCT6A CD200 CD2BP2 CD59 CD63 CDC25A CDC26 CDC37L1 CDC42BPA CDC42EP3 CDC42SE1 CDC42SE2 CDCA4 CDCA5 CDH1 CDH11 CDH13 CDH3 CDH8 CDK1 CDK16 CDK18 CDK19 CDKL3 CDKN1A CDS1 CEBPB CEBPZ CENPF CENPN CENPO CENPW CEP135 CEP152 CEP164 CEP170 CFAP298 CFDP1 CFI CGGBP1 CHCHD4 CHD1L CHD6 CHDH CHEK1 CHMP5 CHRNB1 CHST11 CHTOP CIMAP3 CKAP2L CLDN7 CLDN9 CLEC11A CLEC5A CLMN CLMP CLN6 CMIP CMTM7 CNGA1 CNOT7 CNPPD1 CNPY2 CNST CNTNAP2 COA5 COL14A1 COL15A1 COL1A1 COL1A2 COL21A1 COL28A1 COL3A1 COL5A1 COL5A2 COL5A3 COL6A1 COL6A2 COL6A3 COPS3 COPS4 COPS5 COPS6 COPZ1 COX17 COX4I1 CPAP CPNE8 CPQ CRELD1 CRH CRIP2 CRMP1 CRTAP CRYBG3 CSF1 CSH1 CSH2 CSNK2A2 CSPG4 CSRP2 CSTF2 CTNNB1 CUL3 CUL7 CUTC CUX1 CXCL2 CXXC5 CYB5R5 CYFIP1 CYP2S1 CYP2U1 CYSTM1 CYTH4 CZIB DAPK1 DCBLD1 DCBLD2 DCHS1 DCLRE1B DCTN6 DDIT3 DDRGK1 DDT DDX23 DDX28 DDX43 DDX59 DEF8 DEFB1 DENND2A DENND2D DEPTOR DERL2 DGKD DGKH DGKQ DHPS DHTKD1 DHX32 DHX37 DHX9 DIABLO DIPK2A DISC1 DLG4 DLGAP5 DMD DNAAF9 DNAJC1 DNAJC8 DNTTIP2 DOCK9 DOLPP1 DPH1 DPY19L1 DTL DUSP12 DUSP3 DUT DYNLL1 DYNLL2 DYNLRB1 DZIP1 E2F1 E2F3 E2F5 E2F6 EAPP EBAG9 EBI3 EBNA1BP2 ECI2 ECT2 EEF1AKMT3 EEF2K EFEMP1 EFHD1 EFS EHBP1 EIF1AD EIF2AK2 EIF2B1 EIF2B4 EIF2B5 EIF2S2 EIF4A3 EIF5 ELF3 ELOVL2 ELP2 EMC4 EMC7 EMC8 EMG1 EMILIN1 EMP2 ENAH ENPEP ENPP1 ENSA ENTPD6 ENTPD7 EOLA1 EPHA3 EPHA4 ERC1 ERH ERVK3-1 ESF1 ESPL1 ETFDH ETV7 EVC EVL EXOSC1 EXOSC2 EXOSC8 EXPH5 EXT1 EXTL2 EXTL3 EYA2 EZH2 FADS1 FADS2 FAM107B FAM110B FAM117B FAM120AOS FAM124B FAM169A FAM20B FAM217B FAM234A FAM32A FAM50A FANCC FANCI FAR1 FBH1 FBXL18 FBXL7 FBXO27 FBXO36 FCAR FCHSD2 FDX1 FERMT1 FGD1 FGF23 FGFR2 FGFRL1 FH FHL1 FIBIN FILIP1 FILIP1L FIRRM FIZ1 FKBP14 FKBP2 FKBP7 FKBP9 FKTN FLRT2 FMO4 FN3KRP FNIP2 FNTA FOXI3 FOXK1 FOXM1 FOXN3 FOXRED2 FRAS1 FRAT1 FREM1 FREM2 FRMD4B FUBP1 FUT4 FXR2 FYCO1 G0S2 G3BP1 GABARAP GABARAPL2 GALNT11 GAREM1 GARNL3 GATM GDAP2 GDF11 GDF6 GEMIN4 GFUS GGPS1 GH2 GINS1 GJA1 GJC1 GLB1 GLDN GLOD4 GLRX GLRX5 GMEB1 GNA12 GNPAT GNPTAB GOLGA2 GOLGA7 GOLIM4 GOLM2 GPAM GPBP1 GPR143 GPR85 GRIN2D GSR GSS GSTA4 GTF2B GTF2H3 GTF2IRD2B GTSE1 GUCY1A2 H2AC25 H6PD HAPLN1 HAS3 HAX1 HBD HBEGF HDAC2 HDAC3 HDAC6 HEG1 HELLS HELZ HERC4 HIKESHI HIP1 HIPK2 HMCES HNRNPDL HNRNPH3 HOMER1 HOOK1 HOPX HS3ST3B1 HSPB1 HSPB8 HTATIP2 HTATSF1 HTRA1 HUNK HYLS1 ICA1L IER5 IFNGR1 IFRD1 IFT56 IFT80 IGF1R IGF2BP1 IGF2BP2 IK IL17RA IL6 IL6ST ILDR1 ILDR2 ILF2 ILKAP INO80B INO80C INPP4A INPP5A INTS10 INTS12 INTS2 INTU IPO4 ISCA2 ISCU ISL1 ITGA11 ITGA6 ITGA9 ITGB5 ITGBL1 ITPKB ITPKC ITPR2 JADE1 JAG1 JAG2 JARID2 JHY JUND KALRN KANK1 KANK4 KANSL2 KAT5 KAT8 KAZN KCNAB1 KCNC3 KCNE5 KCTD12 KCTD2 KCTD20 KDM5D KIAA1217 KIDINS220 KIF11 KIF13B KIF15 KIF18B KIF20B KIF23 KIF24 KIF26B KIF2C KIF4A KIFC1 KIRREL1 KISS1 KLHL15 KMT2A KNL1 KREMEN1 KRT23 KRT34 KRTAP26-1 KSR1 KTI12 KYNU LAD1 LAMA2 LAMC1 LAMTOR3 LAPTM4A LAPTM4B LARP1B LARS2 LATS2 LDLRAD3 LENG1 LIF LIN28B LIPG LLGL1 LOC102724594 LOX LOXL1 LOXL2 LOXL3 LPP LRATD1 LRIF1 LRIG1 LRP1 LRP11 LRP4 LRP6 LRRC3 LTAP1 LTBP4 LUZP1 LY96 LZIC LZTS1 M6PR MAD2L1 MAFF MAGI1 MAGI3 MAGOH MAIP1 MAN1A1 MANBA MAP1A MAP2K1 MAP3K1 MAP3K20 MAP4 MAP4K4 MAPK8IP1 MAPKAP1 MAPKAPK3 MAPKAPK5 MAPT MAVS MBD2 MBNL1 MCM2 MCM3 MCM6 MCTP2 MEA1 MEAF6 MED19 MED20 MED6 MEGF8 MEIS2 MEIS3 METAP1 METRNL METTL5 MFSD2A MICB MIER2 MINDY4 MKI67 MLLT3 MLXIP MMADHC MMP14 MMP19 MMP2 MMS22L MOB1B MOB4 MPDZ MPI MPP2 MPP7 MPZL1 MR1 MRC2 MRFAP1L1 MRGBP MRPL1 MRPL20 MRPL22 MRPL42 MRPL45 MRPL46 MRPL47 MRPL54 MRPL58 MRPL9 MRPS18C MRPS7 MRTFA MSC MSI2 MTA3 MTAP MTCL1 MTCL2 MTDH MTFR1 MTHFD1 MTHFD2 MTHFS MTIF3 MTO1 MXRA5 MYH10 MYL12B MYLK4 MYO10 MYO1D MYO5B NAB2 NACA NACC1 NAV2 NAXE NBPF20 NCALD NCAPH NCKAP5L NCOA1 NDC1 NDE1 NDRG2 NDST1 NDUFA6 NDUFAB1 NDUFAF6 NDUFB10 NDUFB4 NDUFC2 NDUFS3 NDUFV2 NEB NECTIN1 NEIL2 NEK2 NEK8 NELFE NES NEU3 NEURL1B NFATC2 NFE2L1 NFIC NFIX NFX1 NGDN NGRN NID1 NKAP NLE1 NLGN2 NLRP1 NNT NOA1 NOL7 NOTCH2NLC NPEPL1 NPL NPM3 NR2F2 NRDC NREP NRP2 NSD2 NSFL1C NUAK1 NUBP1 NUBPL NUDC NUP210 NUTF2 NXT1 OAF OARD1 ODAD4 OLFML3 ORC1 ORC3 ORMDL2 ORMDL3 OSER1 OSGEPL1 OSM OVCA2 P2RY2 P3H4 PA2G4 PAAF1 PACS1 PACSIN3 PAIP1 PAM PAPPA PAPPA2 PAQR7 PARD3B PARP8 PARVA PC PCBP2 PCDH1 PCDH10 PCDH18 PCID2 PCM1 PCOLCE PDCD2 PDE10A PDE6D PDGFC PDHA1 PDIA4 PDPN PEF1 PELI1 PEX3 PFDN2 PGAP1 PGAP2 PGC PGD PHACTR4 PHF23 PHF5A PHF6 PHLDA3 PHTF1 PI4K2B PIGH PIGO PIM3 PINK1 PITHD1 PKD1 PKD2 PLA2G15 PLAU PLBD2 PLCD3 PLCL2 PLD1 PLEKHG4B PLEKHG6 PLGRKT PLK1 PLSCR4 PLXNA1 PLXNA4 PLXND1 PMS2 PNPO PNPT1 PODXL POFUT2 POGLUT2 POGLUT3 POLQ POLR2C POMT2 POP7 POR POU2F3 PPARA PPARGC1B PPCS PPFIBP1 PPFIBP2 PPM1F PPM1K PPM1L PPP1R14C PPP1R3D PPP1R8 PPP2R2D PPP4R3A PRC1 PREB PRICKLE1 PRICKLE2 PRKCA PRKCH PRKCI PROS1 PRPF18 PRPF3 PRPS1 PRR11 PRR5 PRR5L PRRX1 PRTG PRUNE1 PRX PSG11 PSG3 PSG5 PSG6 PSG9 PSMA1 PSMA2 PSMA3 PSMA6 PSMB1 PSMB3 PSMB6 PSMB7 PSMC5 PSMC6 PSMD13 PSMD4 PSMD7 PSMD8 PTEN PTGFR PTPMT1 PTPN9 PTPRK PTTG1 PUS3 PUS7 PXDC1 PXDN R3HDM1 RAB11FIP3 RAB25 RAB30 RAB38 RAB5B RAB5IF RABIF RACGAP1 RAD51 RAD51AP1 RALGPS2 RARRES1 RASGRP1 RASL11A RASSF3 RBBP8NL RBFOX2 RBM22 RBM23 RBM43 RBM8A RBX1 RCC2 RECQL5 REEP3 REEP5 RERE RFTN1 RFX5 RFX7 RGL1 RGMA RGS5 RHBDD2 RHEB RHOBTB2 RHOT1 RILPL1 RIPK2 RMND5B RMP24 RMP64 RNF114 RNF144A RNF168 RNF216 RNF224 RNF43 RNF7 ROBO1 ROR1 ROR2 RP2 RP9 RPP38 RPS13 RRAGD RRM2 RRP1B RSL24D1 RSPO3 RTL6 RUNX1 RUNX1T1 RUVBL1 RWDD1 RXRB S100P SAAL1 SAMD10 SAMM50 SAP18 SARM1 SART1 SBDS SCARA3 SCFD1 SCFD2 SCNM1 SCUBE1 SDHB SDK1 SEH1L SEL1L3 SELENON SELENOS SELENOT SEM1 SEMA3B SEMA4F SEMA6D SENP3 SEPTIN8 SEPTIN9 SF3B2 SF3B6 SGCE SH2B2 SH2D7 SH3RF3 SHROOM2 SHROOM3 SHROOM4 SIGMAR1 SIRAL2 SKA3 SKP1 SKP2 SLAIN1 SLC10A7 SLC12A2 SLC16A12 SLC16A2 SLC17A5 SLC19A1 SLC24A3 SLC25A51 SLC25A53 SLC26A2 SLC27A1 SLC29A1 SLC29A2 SLC2A13 SLC2A9 SLC34A2 SLC35A3 SLC35B1 SLC35B4 SLC35D1 SLC35E1 SLC36A1 SLC38A4 SLC41A1 SLC44A2 SLC46A1 SLC4A1AP SLC4A3 SLC4A7 SLC7A6 SLC7A8 SLC9A7 SLC9B2 SLFN5 SLIT2 SLIT3 SMAD3 SMAD5 SMAD6 SMARCAD1 SMARCD2 SMDT1 SMIM12 SMIM5 SMIM7 SMO SMOC1 SMU1 SMUG1 SMURF2 SNRNP200 SNRPA1 SNTB2 SNX18 SNX30 SOCS2 SOX12 SOX4 SOX6 SPCS1 SPON1 SPRED2 SPTLC2 SREBF2 SRGAP1 SRP14 SRP19 SRP68 SRSF9 SSBP3 SSH1 SSPN SSRP1 SSU72 ST6GAL1 STARD10 STARD9 STAT5A STAT5B STEAP3 STIL STK17A STK31 STRADA STRAP STRBP STX11 STX3 STX5 STYXL1 SUCLG1 SUCLG2 SUDS3 SUGT1 SUMO3 SUOX SUPT4H1 SURF1 SURF2 SUV39H2 SVBP SYF2 SYNGAP1 TACO1 TACR1 TADA1 TBC1D16 TBC1D24 TBCA TBCC TBL1X TBX3 TBX4 TCAF1 TCF19 TCF4 TCF7L1 TCP1 TEAD1 TEAD4 TECPR1 TENM3 TENT5A TET1 TFCP2L1 TFEB TFPI TFPI2 TFPT TFRC TGFB3 TGFBRAP1 TGIF2 THAP11 THAP7 THBS2 THOC7 THY1 TIMM21 TINCR TIPE1 TK1 TLE4 TM2D3 TMBIM6 TMED4 TMED8 TMEM11 TMEM141 TMEM161A TMEM179B TMEM18 TMEM200B TMEM201 TMEM203 TMEM225B TMEM229B TMEM242 TMEM245 TMEM50A TMEM59 TMEM71 TMEM9B TMPO TMPPE TMT1A TMTC4 TMX1 TMX2 TNFRSF12A TNFRSF19 TNFSF8 TNRC18 TNS1 TOMM34 TOX TP53I11 TP53INP2 TP63 TPPP3 TPX2 TRAF5 TRAIP TRAP1 TRAPPC3 TRAPPC8 TRIM13 TRIM32 TRIM59 TRIP13 TRIR TRMO TRNAU1AP TRPC1 TSG101 TSHZ1 TSPAN18 TSPAN31 TSSC4 TTC28 TTC3 TTK TTYH2 TTYH3 TUB TUBGCP3 TUBGCP5 TUSC1 TUSC3 TVP23C-CDRT4 TWIST1 TWNK TXNDC12 TXNDC16 TXNL1 UAP1 UBASH3B UBC UBE2A UBE2B UBE2D2 UBE2D3 UBE2E3 UBE2M UBE2Q1 UBE2V2 UBE4B UBQLN4 UBR7 UBXN1 UCHL3 UFC1 UFD1 UHRF1 ULK2 UNC50 UNG UNK UPP1 UQCRFS1 URB1 URB2 USP15 USP16 USP28 USP42 USP51 UTP11 UTP18 UTRN UTS2B VAMP2 VANGL2 VAPA VARS1 VCL VDAC2 VIRMA VPS37A VPS45 VSTM4 VTI1B VTN VWA5A WASF1 WBP4 WDCP WDR3 WDR45 WDR54 WDR76 WDR83OS WDR86 WDTC1 WNK1 WNT3 WNT7A WWC2 XCR1 XPA XYLT1 YAP1 YEATS2 YJU2 YTHDC2 YY1AP1 ZBTB40 ZC2HC1C ZC3H12C ZC3H7B ZC3HAV1L ZCCHC14 ZDHHC7 ZDHHC8 ZEB2 ZFAND2B ZFHX3 ZFTA ZHX3 ZMIZ2 ZMYM3 ZNF10 ZNF14 ZNF226 ZNF273 ZNF275 ZNF316 ZNF383 ZNF394 ZNF419 ZNF423 ZNF43 ZNF461 ZNF469 ZNF473 ZNF496 ZNF557 ZNF609 ZNF618 ZNF629 ZNF638 ZNF641 ZNF704 ZNF706 ZNF726 ZNF90 ZNRF3 ZSCAN18 ZSCAN2 ZSCAN4 ZWINT

Column: NIHMS2128377-supplement-8.xlsx-SupplementaryTable9-Ensembl_ID; NIHMS2128377-supplement-8.xlsx-SupplementaryTable9-Gene
Genes (176): ADAMTS15 ADAMTS19 ADGRA3 AGL AK9 ALDH7A1 ANKRD9 ARFGEF3 ARHGAP11A ARHGAP23 ARHGAP28 ARL15 ASPH ASS1 ATAD2 ATP1B3 ATP2B1 AURKA BHLHE41 CADM1 CADM3 CARHSP1 CBX4 CBX7 CCNF CDC25A CDCA7 CDK1 CHD1L CHEK1 CKAP2L CLSPN CNST COL14A1 COL21A1 COL6A2 COL6A3 CRH CXCL14 DDRGK1 DEPDC1 DHTKD1 DLGAP5 DOCK9 DPH1 DPY19L1 DTL DUSP3 DYNLL2 EFEMP1 ELOVL2 ENPEP EPHA3 EXTL2 EYA2 EZH2 FANCI FIBIN FRAS1 FREM2 FRMD4B GALNT11 GATA4 GMNN GNA12 GNPTAB GRAMD2A GSR HAPLN1 HELLS HMMR HOMER1 HS6ST2 HSPB1 ILDR1 ILDR2 ITGBL1 KANK4 KAT8 KIF11 KIF23 KIF2C KIF4A KNL1 LAD1 LAMA2 LAMC1 LGR5 LIN28B LRATD1 LRP4 LRP6 MAD2L1 MAGI3 MCM10 MPP2 MPP7 MRE11 MTF1 MTHFD1 MTSS1 MYH10 NDUFB4 NRP2 ORAI1 ORC1 PABPC4L PACSIN3 PARP1 PCDH10 PCDH18 PCIF1 PDLIM1 PDZRN3 PHTF1 PITX2 PLGRKT POLA1 POLQ POU2F3 PPM1H PRC1 PRUNE1 PSIP1 RAB30 RAB5B RABGGTB RACGAP1 RADX RASSF6 RBM22 RNF43 RNF7 RSPO3 SCAPER SEL1L3 SKA3 SKP2 SLC16A12 SLC26A2 SLC29A1 SLC29A2 SLC34A2 SLC35B4 SLC35D1 SLC35E1 SLC7A6 SMAD6 SMAGP SPON1 SSBP3 STARD3 TBL1X TBX4 TCAF1 TENM3 TFCP2L1 THAP7 TINCR TLL1 TMEM150C TMEM245 TMT1A TOMM34 TOP2A TP63 TPST2 TPX2 TRIP13 TTK UBE4B VSTM5 WDR76 ZFAND2B ZNRF3 ZWINT
